Gene lists read by software from the paper's tables and supplementary files (Rummagene). Names were converted to human gene symbols, whatever the organism studied; row order is not kept.

Genes (7): MT-CYB, MT-ND2, MT-ND3, MT-ND1, MT-CO1, MT-ND5, MT-CO2
Column: 1745-6150-7-26-S1.doc-0-Gene
Caption: Our study focuses on mitochondria of human [Homo sapiens, Genbank:NC_0**1**]  Additional file 1Supplement 1. RNA half-lives, mTERF-independent transcription termination, modeling procedure  Click here for file

Paper: PMC3583402
